Source: Rummagene, which extracts columns of genes from supplementary tables. Genes are given as human symbols even where the study used another organism, and not in the table's order.

Genes (9): CDH4, APOBEC3C, KLHL1, FYN, KCTD1, PRKCE, PIK3CA, DNAH11, ERAP1
Column: pone.0295813.s002.DOCX-0-Unnamed_0
Caption: VEGF was analyzed by western blotting. The details of the antibodies are shown in **S2 Table**  CHB frequencies in the Hapmap database.(DOCX)  Click here for additional data file

Paper: PMC10775978
